Source: Rummagene, which extracts columns of genes from supplementary tables. Genes are given as human symbols even where the study used another organism, and not in the table's order.

Genes (7): RPS15, RPS16, RPS17, RPS18, RPS19, RPS20, RPS21
Column: sj-docx-1-pcr-10.1177_26323524251343095.docx-1-Unnamed_0

Paper: PMC12188070
